Paper: PMC8928938
Gene lists read by software from the paper's tables and supplementary files (Rummagene). Names were converted to human gene symbols, whatever the organism studied; row order is not kept.

Column: cimb-43-00059.nxml--Gene; cimb-43-00059.nxml--Groups
Caption: G90; TLR3 also increased, but the increase started at a later time interval (G60) (**Table 2**)  Statistical analysis of mRNA expression for each biomarker in all study groupsTLR2TLR3TLR4TLR8IL6TNFaMMP2MMP9TIMP1p53CASP3BNPTIMP1/MMP2TIMP1/MMP9
Genes (10): CASP3, IL6, MMP2, MMP9, NPPB, TIMP1, TLR2, TLR3, TLR4, TLR8
